Paper: PMC7304533
Gene lists read by software from the paper's tables and supplementary files (Rummagene). Names were converted to human gene symbols, whatever the organism studied; row order is not kept.

Column: v1.xml-Table_1-Transporter_name
Genes (18): SLC29A4, ATP8B1, ABCC5, SLCO1A2, SLC47A2, SLCO4A1, ABCB11, SLC22A7, SLCO3A1, ABCG2, SLC47A1, SLC22A8, SLC22A5, ABCC3, SLCO1B3, ABCB4, ABCC4, SLC22A4

Column: v1.xml-Table_1-Alternative_names
Genes (18): ABCC5, ABCB11, SLC22A13, ABCC3, ABCC4, SLC22A4, SLC22A1, ABCC1, SLC22A6, SLC47A2, ABCB4, SLCO1B3, SLC22A2, SLC22A7, SLC22A5, SLC22A8, ATP8B1, SLC47A1
